Paper: PMC8763259
Gene lists read by software from the paper's tables and supplementary files (Rummagene). Names were converted to human gene symbols, whatever the organism studied; row order is not kept.

Column: ijgm-15-555.nxml--Hub_Genes
Caption: genes, such as degree, betweenness centrality, closeness centrality, and clustering coefficient, was shown in **Table 1**  The Node Attributes Information of Ten Hub Genes Based on PPI Network AnalysisCCND1SMAD3SMAD2CDK1TGFB2CDC25ACHEK1VEGFACCNE1WEE1
Genes (10): CCND1, CCNE1, CDC25A, CDK1, CHEK1, SMAD2, SMAD3, TGFB2, VEGFA, WEE1
